Gene lists read by software from the paper's tables and supplementary files (Rummagene). Names were converted to human gene symbols, whatever the organism studied; row order is not kept.

Genes (89): TNKS, KMT5A, KDM1A, ATF2, BRPF3, EHMT1, BRD3, CTSL, DNMT3B, KAT5, PPARGC1A, HDAC7, PRMT3, KDM5A, KDM6B, NFYA, TRIM33, KDM2B, SIRT1, SETD1A, KDM6A, CARM1, BAZ2B, WDR5, BRD1, SIRT3, BAZ2A, SIRT2, BRPF1, EHMT2, SMARCA4, KDM7A, KDM4C, CREBBP, L3MBTL3, KDM5B, KDM4B, PHF8, MECOM, KAT2B, KDM3A, CBX7, YY1, L3MBTL1, SMARCA2, EP300, EZH1, BRD2, KAT2A, TRDMT1, SATB1, DAXX, CSNK2A1, PRMT6, TAF1L, PRDM5, KDM2A, FOXO3, TRIM28, SETD7, CBX8, TBL1X, BRD9, MECP2, PADI4, SIN3A, PRMT1, DNMT3A, NCOR2, TRIM24, MTA1, KDM4D, UBE2I, SMYD3, NCOA1, SUV39H1, NCOA3, TAF1, PRMT7, PBRM1, KDM1B, DOT1L, KDM5C, MCM6, PRKDC, HMGA2, NAT10, FOXO1, KMT2A
Column: elife-78163-supp1.xlsx-Supplementary_File_1a-Supplementary_File_1a_List_of_hairpin_sequences_and_knockdown_efficiency
Caption: epigenetic regulators and selected one shRNA with the best knockdown efficiency per target gene (**Supplementary file 1a**)  Information related to shRNA characterization, in vivo and in vitro screening, RNA-seq analysis, cloning oligos and primers.(a) List of hairpin sequences and knockdown efficiency.(b) Results of in vivo and in vitro screen. l2fc, Log2 fold change(c) Shared differentially expressed genes (DEGs) after WDR5 knockdown in LM2, BrM3, and BoM. l2fc, Log2 fold change; padj, adjusted p value.(d) Enriched pathways of differentially expressed genes (DEGs) after WDR5 knockdown in LM2, BrM3, BoM, or all three cell lines (common). Enriched pathways, significance, combined score, and overlapping genes are shown.(e) List of cloning oligos.(f) List of primers used for RT-qPCR.(g) List of barcode qPCR primers

Genes (64): PRDM5, BRD9, SETD7, KMT2A, KDM2B, PRKDC, KDM3A, CREBBP, BRD3, TNKS, NFYA, KAT2B, CTSL, BRD2, CBX7, HDAC7, MECP2, KDM7A, CSNK2A1, PRMT7, TRDMT1, CBX8, EZH1, KDM4B, L3MBTL3, MCM6, PBRM1, DAXX, KDM6A, CARM1, NCOA3, SMARCA4, MECOM, KDM6B, TBL1X, TAF1, PHF8, BRPF3, SUV39H1, UBE2I, MTA1, KDM1B, BAZ2A, BRPF1, DNMT3A, SETD1A, TRIM33, KMT5A, TRIM28, KDM4C, HMGA2, PRMT3, SIRT2, KDM5C, SIRT3, KAT2A, NAT10, YY1, TRIM24, SMYD3, NCOA1, WDR5, KDM2A, BAZ2B
Column: elife-78163-supp1.xlsx-Supplementary_File_1b-Supplementary_File_1b_Results_of_in_vivo_and_in_vitro_screen

Genes (350): PDGFRB, PHETA2, EPHA4, RPS18, RPL4, MICU1, RASSF2, VANGL1, WNT3, SELENBP1, DTX3, LAP3, MAP3K10, C21orf58, PLAU, PLAC8, PYGL, NUDT4, H2BC15, RPS6KL1, NES, ADCK2, TRAF4, PSME2, H2BC4, TMED9, MKS1, TCEAL8, SRC, IMPDH2, TMEM254, FNDC4, GPR162, PNN, FAM241B, H1-2, RPL14, DCP1B, KREMEN1, ARMCX2, MCTP1, SNAPC1, ARL15, SUMF1, ETNK2, SEMA4F, PODXL2, PRDX1, DIXDC1, SULT1C2, EIF4G3, BCAS3, MX2, PCDH9, PPIA, SPINT1, TMEM86A, ATP6V1D, TMEM158, DDIT3, ZNF287, PRRG4, JAG1, HSP90AB1, GAL3ST4, CSPG5, RPL17, RNF220, RPL36A, ALDH1A3, COPZ2, MORN4, RPL21, KIF16B, EIF3J, RPL37A, SUOX, RGL2, ZNF354C, PPP1R15A, RBPMS2, RPL7, AASS, GPRASP2, SATB1, ATP9A, GSTM2, NTN4, SIRT3, C3orf18, E2F6, DOCK9, ARHGAP40, GABBR1, ODC1, C1QBP, CTSV, SLFN5, RPL37, LAMA2, AMPD3, CTH, FYCO1, EFNB2, COL9A2, LRRC49, CPT1C, FAN1, RELN, VPS33A, PJA1, TNFSF12, REEP2, SPTBN2, E2F2, SPEG, HCAR1, DNMT3A, CASP4, ANKRD50, RPS3A, AP1G2, CELSR2, DMTN, PLEKHB1, TRIM68, ALG3, SNCAIP, OR2B6, MAGI2, RPL6, SPMIP4, B3GNT3, H4C9, HPSE, PICK1, HNRNPAB, CHCHD7, KRT15, ECHDC2, H4C8, CCDC136, RPL27, INSYN2B, CCT4, MIMS2, C1R, RPL29, GLUD1, LOXL4, RPS3, PABPC4, NOC3L, DNAJC9, FTL, ZFYVE9, CCT7, ZNF768, SPANXB1, ZDHHC23, MGST3, IFNLR1, RPL34, LPIN3, TK2, NHSL3, H2BC11, HSD17B4, DLG3, STK33, SYT11, CASP10, MAGED1, SCRN3, PXMP4, RPSA, TBKBP1, AARD, TPM3, DNAJB5, CAVIN2, TRAPPC4, MANSC1, SLC12A2, FBLIM1, PATJ, RPL11, RAB36, ARPIN, RPL38, RAB42, BAMBI, MAP4K2, MEGF9, RPS7, TMEM25, CPNE1, RGS9, RPS24, RPL9, GMFG, EIF4G2, NKAP, MAP9, BTG1, TMEM200B, SLBP, NGF, PLEKHA4, CLDN7, NME4, GALNT16, CD40, APH1B, ULK2, DOCK4, NLRP2, RPS10, GYG2, HLA-DMA, NLRX1, CASP3, H2BC5, IFT70A, FUNDC2, PRXL2A, VASH1, PLIN2, EFNB3, GNL3, MARCHF8, CA11, RPS13, DNAJC22, DFFB, MAGEE1, CES3, HSPA9, HFE, DDO, EPB41L1, CHURC1, RAB15, TXNIP, ZFP41, ARHGEF5, SLC40A1, IFRD1, ZNHIT1, CYP2S1, FBXO44, PABPC1, ZNF879, GFAP, PLK2, MATN3, EIF1, IFTAP, HS3ST3B1, INPP5J, BTF3, GAPDH, RPLP0, ANXA1, TMEM67, CYP26B1, APLP1, WDR37, SCAMP5, PDGFD, IFT43, AMIGO1, UBA52, H2BC21, DHX40, CHRNB1, BDNF, MYRF, TLR2, ZNF32, BCAS4, DOK4, ST6GAL1, SMIM14, H2BC12, LHFPL4, FAXC, UBE3B, MPP2, PCYOX1L, IQSEC2, TAF12, RPS17, FBXO27, TCTN1, AGBL5, SLC25A35, RPS27, CYB561D1, CTSF, IFT38, PDE4A, SNRNP25, GSTM4, PCDHGB1, RPS25, TNK1, KHDRBS3, SP100, RPS14, STARD9, RPL5, TSPAN15, TCTN2, SHISA4, CBX3, DNAJC18, NIPSNAP1, TSPOAP1, MOXD1, IFT81, DHX57, FAM217B, CD274, LRRIQ1, H3-3B, SLC4A3, TMEM260, MCC, IFT70B, GPX7, ZNF275, RPL31, SIRT5, CSTPP1, H2AC6, SYNJ2BP, BRSK2, GORASP1, RABGGTB, OAS3, TP53INP2, WDR5, FRAS1, DUSP10, RPL32, FOXA3, SLIT2, RPL26, MAPK13
Column: elife-78163-supp1.xlsx-Supplementary_File_1c-Supplementary_File_1c_Shared_differentially_expressed_genes_DEGs_after_WDR5_knockdown_in_LM2_BrM3_and_BoM

Genes (345): ARPIN, TSPAN15, SMIM14, BTG1, CCT7, WNT3, PDGFRB, ZNF287, COL9A2, ULK2, SRC, IFRD1, ARHGEF5, PDE4A, SLC25A35, CHURC1, KIF16B, APLP1, RPL34, TMEM158, RAB15, EPB41L1, TCTN1, RPL9, TMEM67, IFT70A, AP1G2, MANSC1, MCTP1, MEGF9, SPEG, ODC1, STARD9, PRXL2A, RPS14, GPRASP2, FAN1, RAB42, ATP9A, PPP1R15A, CYB561D1, DNAJB5, GABBR1, PHETA2, TNFSF12, RGS9, DOCK4, GLUD1, SYT11, RPL37A, GPX7, IFT38, GSTM4, ZNHIT1, PJA1, SATB1, ZFP41, PRDX1, SLC12A2, VPS33A, MIMS2, CPNE1, MAGEE1, DOCK9, CD274, CA11, CTSF, MAPK13, BAMBI, CTH, GSTM2, HSP90AB1, RNF220, VANGL1, ZDHHC23, TBKBP1, GALNT16, NKAP, PLEKHA4, PRRG4, MAP4K2, APH1B, H4C8, BRSK2, BCAS4, IQSEC2, H2BC12, LAMA2, SIRT3, KHDRBS3, COPZ2, MATN3, GORASP1, TAF12, NME4, ZFYVE9, WDR5, UBE3B, RPL5, C1QBP, GNL3, MICU1, TRAPPC4, TPM3, PCDH9, MKS1, MX2, HSD17B4, RPL14, RPS13, DFFB, ARHGAP40, TMED9, HNRNPAB, NOC3L, MAP3K10, GFAP, MGST3, SULT1C2, RPL29, ARMCX2, ANKRD50, VASH1, HFE, CES3, FYCO1, CYP26B1, ZNF32, DNAJC18, H3-3B, E2F2, NUDT4, STK33, HCAR1, DLG3, ECHDC2, SPINT1, NES, ATP6V1D, FAM241B, PODXL2, GAL3ST4, CASP3, RGL2, TXNIP, DDIT3, RPS10, RPL27, ALG3, RPL17, MAP9, DCP1B, EIF1, RPS24, DMTN, IFT43, SLFN5, PLEKHB1, RPLP0, SHISA4, SEMA4F, SELENBP1, CLDN7, RPL31, INSYN2B, AARD, MCC, RPL37, HPSE, TSPOAP1, PATJ, OR2B6, HLA-DMA, BTF3, TCEAL8, SNCAIP, H4C9, BCAS3, DTX3, FBLIM1, GAPDH, EPHA4, FAM217B, RPL11, REEP2, KREMEN1, CSTPP1, PPIA, C3orf18, CD40, RPL21, LPIN3, CCT4, IFTAP, EIF4G3, ZNF354C, TLR2, RPS3A, C1R, PYGL, NIPSNAP1, PNN, RPL38, SCAMP5, ZNF275, FRAS1, DNAJC22, JAG1, SLC4A3, MPP2, ADCK2, IFNLR1, H2BC11, SPMIP4, CHCHD7, FTL, ARL15, RPL32, NTN4, PLIN2, H1-2, TMEM254, GPR162, ST6GAL1, DOK4, CTSV, CASP4, PABPC4, MOXD1, HS3ST3B1, AMIGO1, DNAJC9, PXMP4, RPSA, RPL26, ZNF879, RASSF2, LHFPL4, CCDC136, SLC40A1, RPS27, RPS17, NLRX1, INPP5J, SNRNP25, PICK1, RELN, MAGED1, FOXA3, CAVIN2, RAB36, TRIM68, IMPDH2, SCRN3, PABPC1, TMEM260, LRRC49, OAS3, TCTN2, PDGFD, PLK2, IFT81, TP53INP2, ZNF768, B3GNT3, H2BC15, UBA52, NLRP2, SYNJ2BP, NHSL3, MAGI2, TMEM200B, RPS18, EFNB2, TRAF4, ANXA1, SIRT5, TMEM25, DDO, RPS25, PSME2, BDNF, C21orf58, SPTBN2, CASP10, DHX57, SLIT2, GYG2, FAXC, PLAC8, DHX40, AASS, DUSP10, RPS6KL1, EIF4G2, CPT1C, PLAU, RBPMS2, ETNK2, SUMF1, SPANXB1, AGBL5, GMFG, RPL36A, RPL7, CELSR2, EIF3J, LRRIQ1, LOXL4, SUOX, EFNB3, TMEM86A, AMPD3, CYP2S1, H2BC5, FUNDC2, DNMT3A, PCYOX1L, WDR37, TK2, ALDH1A3, SLBP, CHRNB1, CSPG5, RPL4, FBXO44, RPS7, PCDHGB1, HSPA9, E2F6, FNDC4, MORN4, H2BC21, CBX3, RPS3, MYRF, RABGGTB, KRT15, TNK1, NGF, DIXDC1, H2AC6, SNAPC1, SP100, LAP3
Column: elife-78163-supp1.xlsx-Supplementary_File_1c-Unnamed_1

Genes (84): STAMBP, MYC, KMT2A, KDM1A, FOXO1, KDM2A, YY1, TRDMT1, KDM6A, SMYD3, NCOA3, SIRT3, MECP2, TRIM24, BAZ2B, DNMT3A, MTA1, KDM5C, BRPF1, KAT5, DAXX, BUD31, EHMT2, HDAC7, PPARGC1A, HMGA2, BRD3, CSNK2A1, L3MBTL3, DOT1L, SUV39H1, NCOA1, TBL1X, KAT2B, BRD2, TNKS, PRKDC, PRDM5, FOXO3, BRPF3, CTSL, KDM2B, SETD7, KDM6B, CBX8, CREBBP, KAT2A, BAZ2A, NFYA, TAF1, PBRM1, WDR5, DNMT3B, KDM7A, SIRT2, SMARCA2, NAT10, MECOM, MCM6, BRD9, PRMT1, CBX7, PRMT3, KDM4B, EZH1, KDM4C, ATF2, TRIM28, NCOR2, PHF8, SETD1A, KDM3A, SMARCA4, CHEK1, CARM1, KDM1B, PRMT7, UBE2I, PADI4, KMT5A, KDM5A, EP300, TRIM33, KDM4D
Column: elife-78163-supp1.xlsx-Supplementary_File_1g-Supplementary_File_1g_List_of_barcode_qPCR_primers

Paper: PMC9584608
